Paper: PMC11336584
Source: Rummagene, which extracts columns of genes from supplementary tables. Genes are given as human symbols even where the study used another organism, and not in the table's order.

Column: mmc1.pdf-11-Target
Genes (5): CD34, CD44, NT5E, PECAM1, PTPRC
